Source: Rummagene, which extracts columns of genes from supplementary tables. Genes are given as human symbols even where the study used another organism, and not in the table's order.

Genes (10): ACKR2 CENPX DIO2 DIO3 KRT3 KRT4 KRT5 KRT7 MAB21L3 UBA7
Column: 18_2024_5175_MOESM1_ESM.docx-5-DNA_sample_ID

Genes (10): CCL28 CD2 CD4 CD5 CD6 CD7 CD8A CD9 MME PTK7
Column: 18_2024_5175_MOESM1_ESM.docx-5-RNA_sample_ID

Paper: PMC10937787
